Paper: PMC13735241
Source: Rummagene, which extracts columns of genes from supplementary tables. Genes are given as human symbols even where the study used another organism, and not in the table's order.

Column: mmc8.xlsx-TableS3-Unnamed_8
Genes (26): PIK3CD, COX7A2L, RPS15A, RBFOX1, SPSB1, SLC25A33, SLC2A5, TNR, EML4, NMNAT1, LZIC, CTNNBIP1, RERE, XYLT1, KCNG3, ENO1, ARPP21, COP1, HAAO, TMEM201, KIF1B, CLSTN1, ARL6IP1, SMG1, MTA3, UBE4B

Column: mmc9.xlsx-TableS4-Unnamed_7
Genes (32): APMAP, TNR, PGD, BRINP2, ATL2, SLC22A7, PIK3CD, EIF4A3, MRPS5, HNRNPLL, KIF1B, TTL, CST7, CTNNBIP1, POLR1B, PEX6, ASTN1, MAL, SLC8A1, ENTPD6, GINS1, KIAA0040, COP1, TTBK1, TMEM201, NMNAT1, COL9A1, UBE4B, CLSTN1, VSX1, LZIC, GNMT

Column: mmc10.xlsx-TableS5-Unnamed_7
Genes (29): BRF1, AP5M1, SLC38A6, ARID4A, BTBD6, SYNE2, DACT1, DAAM1, JKAMP, PPM1A, OTX2, MTHFD1, SLC35F4, TIMM9, PRKCH, WDR89, EXOC5, ACTR10, SIX1, HIF1A, ESR2, TAAR9, KTN1, PPP2R5E, PELI2, RTN1, PSMA3, NUDT14, MNAT1
